Paper: PMC5160131
Gene lists read by software from the paper's tables and supplementary files (Rummagene). Names were converted to human gene symbols, whatever the organism studied; row order is not kept.

Column: v1.xml-Table_1-Gene
Genes (26): GNAT3, TAS2R1, TAS2R10, TAS2R13, TAS2R14, TAS2R16, TAS2R19, TAS2R20, TAS2R3, TAS2R30, TAS2R31, TAS2R38, TAS2R39, TAS2R4, TAS2R40, TAS2R41, TAS2R42, TAS2R43, TAS2R45, TAS2R46, TAS2R5, TAS2R50, TAS2R60, TAS2R7, TAS2R8, TAS2R9
